Source: Rummagene, which extracts columns of genes from supplementary tables. Genes are given as human symbols even where the study used another organism, and not in the table's order.

Genes (13): ACAD10, ALDH2, ATXN2, BRAP, CUX2, ERP29, MAPKAPK5, PHETA1, PTPN11, RPL6, SH2B3, TMEM116, TRAFD1
Column: supp_dds552_dds552supp.docx-2-GENE_SYMBOL
Caption: Supplementary Data

Paper: PMC3596849
